Paper: PMC9892130
Gene lists read by software from the paper's tables and supplementary files (Rummagene). Names were converted to human gene symbols, whatever the organism studied; row order is not kept.

Column: 10875_2022_1376_MOESM1_ESM.docx-0-Gene
Caption: mild form of EOIBD and died from fulminant hepatitis at 6 years of age (P**1**)  Supplementary file1 (DOCX 301 KB)
Genes (16): PODXL, TRPC4, GAA, MEOX2, NCR2, HRC, MFSD1, GSPT1, HTRA3, PLEKHM3, RBM44, RNF17, IL10RB, PREX1, RALY, TRAPPC2L
